Paper: PMC10991795
Gene lists read by software from the paper's tables and supplementary files (Rummagene). Names were converted to human gene symbols, whatever the organism studied; row order is not kept.

Column: frobt-11-1331347.nxml-TABLE_1-Family
Genes (5): F8, F5, ATP5PF, F2, F3
